Gene lists read by software from the paper's tables and supplementary files (Rummagene). Names were converted to human gene symbols, whatever the organism studied; row order is not kept.

Genes (35): AKAP6, ALDH1A3, ANK3, BASP1, BMPR1A, CHDH, CHKA, CNTFR, COXFA4L2, ERCC1, ESPN, FCHSD1, FTH1, FUT8, G3BP2, IRS2, KLF11, LCORL, MMACHC, NAT8, NDUFS7, NPAS3, NPR3, NRG1, NXPH4, PLOD2, RERG, REV1, RMP64, SAA1, SCAF11, SETBP1, SRFBP1, UMOD, ZNF710
Column: diagnostics-13-00823.nxml--Gene_Name
Caption: 35 predefined genes. Detailed TCGA-KIRC expression data of all genes can be found in **Table 1**  TCGA expression validation analysis data. Detailed expression information for the 35 m6A-driven defined target genes identified by Chen et al. (21). m6A-seq fold changes (fc), p-values, and RNA-seq fc and p-values were obtained from the original publication. * The “Consensus up/down” column indicates an mRNA dysregulation pattern that is consistent across the Chen and TCGA-KIRC cohorts and meets the significance criteria (p-value < 0.05 and fc > 2 or <0.5)FTH1BASP1SAA1IRS2NDUFA4L2PLOD2NXPH4SCAF11NEPRONPAS3BMPR1AZNF710CHDHNDUFS7KLF11ESPNSETBP1AKAP6CNTFRUMODANK3NAT8NRG1NPR3RERGERCC1FCHSD1FUT8G3BP2MMACHCALDH1A3LCORLCHKAREV1SRFBP1

Paper: PMC10001021
